Source: Rummagene, which extracts columns of genes from supplementary tables. Genes are given as human symbols even where the study used another organism, and not in the table's order.

Genes (12): NCKAP1L, ZC3HAV1L, RYR3, HLA-DOA, SCN7A, STK39, TNFSF13B, VWA5B1, CTNNA3, PDGFRL, KLHL31, CAMTA1
Column: tp201547x1.docx-2-Unnamed_5
Caption: Click here for additional data file

Genes (8): MDGA2, KCTD15, MYO10, ADCY6, ADAMTS6, ITGA11, FGF12, ENOX1
Column: tp201547x1.docx-3-gene
Caption: Click here for additional data file

Genes (12): TRPM3, PHACTR1, CSMD2, TRIM58, SLC26A9, OSMR, PTCHD1, NRG1, MTMR12, REPS1, STMN2, CAP2
Column: tp201547a.nxml--Gene
Caption: sets are shown in Figure 2 (Manhattan plots), Supplementary Figure S3 (QQ plots) and **Table 3**  Top 10 association regions from the genome-wide association meta-analysis of the combined ISPC+AMPS sample and STAR*D (all race)LOC644659LOC100130766MTMR12PHACTR1OR52I2/C11orf40CAP2REPS1LOC116437OSMRPER4HPRTP4STMN2NRG1CSMD2SLC26A9TRIM58TRPM3LOC400456PTCHD1DGCR5

Paper: PMC4462610
